Paper: PMC13815658
Gene lists read by software from the paper's tables and supplementary files (Rummagene). Names were converted to human gene symbols, whatever the organism studied; row order is not kept.

Column: v1.xml-TABLE_4-ID
Genes (9): SUPT20H, C2, C6, C12orf57, C4A, C3, C5, C9, C7
